Paper: PMC11704308
Gene lists read by software from the paper's tables and supplementary files (Rummagene). Names were converted to human gene symbols, whatever the organism studied; row order is not kept.

Column: 41598_2024_Article_84813.nxml-Table_2-Name_of_condition
Genes (5): C5, C6, C3, C2, C4A
